Gene lists read by software from the paper's tables and supplementary files (Rummagene). Names were converted to human gene symbols, whatever the organism studied; row order is not kept.

Genes (8): ACTB CRYAB ESR1 HAND2 HOXA11 HOXD11 PBX1 PGR
Column: sciadv.adf8549.nxml--Target_mRNA
Caption: β-actin (ACTB). Primers used include: PBX1, HOXD11, HOXA11, HAND2, CRYAB, ACTB, ESR1, and PGR (**Table 3**)  Primer sequences for RT-qPCR.RT-qPCR, reverse transcription quantitative polymerase chain reaction; F, forward; R, reverse; PGR, progesterone receptor; HAND2, Heart And Neural Crest Derivatives Expressed 2; CRYAB, Crystallin Alpha B; ACTAB, Actin BetaPBX1HOXD11HOXA11HAND2CRYABESR1PGRACTB

Paper: PMC10171823
